Gene lists read by software from the paper's tables and supplementary files (Rummagene). Names were converted to human gene symbols, whatever the organism studied; row order is not kept.

Genes (10): ATM, CDKN2A, CHEK2, HOXB13, MEN1, MLH1, PMS2, RAD51D, SDHB, TP53
Column: main.nxml--Germline_PVs_identified
Caption: (n = 18) resulted in new management recommendations based on NCCN guidelines from 202022,23 (**Table 3**)  Current NCCN guidelines evaluate genes commonly included in germline genetic testing to determine risk level for various cancer typesGeneMLH1TP53PMS2BRCA1CHEK2CDKN2AMEN1RAD51DATMBRCA2SDHBHOXB13

Genes (12): ATM, BRCA1, BRCA2, CDKN2A, CHEK2, HOXB13, MEN1, MLH1, PMS2, RAD51D, SDHB, TP53
Column: main.nxml--Site_of_primary_cancer_diagnosis_in_PV_carrier

Paper: PMC9511791
